Paper: PMC12385131
Gene lists read by software from the paper's tables and supplementary files (Rummagene). Names were converted to human gene symbols, whatever the organism studied; row order is not kept.

Column: cimb-47-00642.nxml-Table_1-Gene
Genes (12): AQP3 COL1A1 COL1A2 COL3A1 COL4A1 FLG IL6 IVL KRT1 MMP2 MMP9 SPINK5
